Paper: PMC6739105 (part 18 of 20)
Gene lists read by software from the paper's tables and supplementary files (Rummagene). Names were converted to human gene symbols, whatever the organism studied; row order is not kept.

Column: aau4139_Table_S1.xlsx-Sheet1-Unnamed_28
Caption: Table S1
Genes (722): AAK1, ABCC5, ABCG4, ABHD17C, ABHD2, ABI1, ABI2, ABR, ABTB1, ADAM23, ADAR, ADD3, ADGRA3, ADGRB3, ADGRG1, ADHFE1, ADORA1, ADPGK, ADRM1, AEBP2, AFTPH, AGGF1, AGTPBP1, AHNAK, AIDA, AIP, AK1, AK4, AKAP9, ALDH1L1, ALDH1L2, ALDH6A1, ALDOA, ALG5, AMY2B, ANKRD17, ANKRD33B, ANKRD46, ANP32A, ANXA11, AP1S3, AP2A1, APOL6, ARC, ARFGAP3, ARGLU1, ARHGEF17, ARHGEF26, ARHGEF4, ARID5B, ARL5B, ARRB1, ASAP1, ATP13A3, ATP1B2, ATP5MC1, ATP6V1C1, ATXN10, AUP1, AXL, B4GAT1, BAIAP2, BBLN, BCCIP, BICD1, BICRAL, BIVM, BLOC1S2, BMERB1, BRPF1, C1orf115, C1orf216, C3orf38, C7, CAB39L, CABLES1, CACNA1B, CACNB4, CALM1, CALM2, CALML4, CAMK2N1, CAMSAP2, CANX, CAP1, CAPRIN1, CBLN2, CCDC117, CCDC136, CCDC171, CCDC71L, CCN1, CCNB1IP1, CCNL1, CCNL2, CCNY, CCR1, CD2BP2, CD63, CDK11B, CDKN2C, CEBPD, CELF1, CHMP2A, CHRM1, CHST3, CIBAR1, CIMAP3, CLDN12, CLSTN2, CMPK2, CMTM4, CNBP, CNOT1, CNOT6L, CNTRL, COA5, COPA, COPB1, COPS7A, COX6C, CPEB2, CPSF6, CRACDL, CRB1, CRTC3, CRY2, CSNK1A1, CSPG5, CTNNB1, CTTNBP2NL, CUL2, CUX1, CXXC5, DBI, DEK, DENND11, DENND4B, DGKE, DHX30, DHX57, DLG4, DMTN, DNAJB4, DOCK5, DPYSL4, DRAXIN, DRP2, DSTYK, DUSP26, DYNC1I1, DYNLT5, EEF1A1, EEIG1, EEIG2, EEPD1, EGFR, EGLN3, EGR3, EHF, EIF2B1, EIF2S3, EIF4ENIF1, EIF4G2, ELF2, ELK1, ELL2, ELMO1, ELOVL4, EMC8, EML2, EPHB6, ERC2, ERMARD, ETAA1, ETFA, EXOC6, FAAH, FAM107A, FAM117B, FAM53B, FANCB, FANCL, FASTKD3, FAT4, FAXC, FBXL16, FBXO28, FBXO30, FBXO33, FBXO34, FBXW11, FCHO1, FEM1C, FGD4, FHL2, FIS1, FKBP5, FKBP8, FLII, FLOT1, FLVCR1, FNBP4, FNDC5, FNIP1, FOXO3, FRS2, FZD1, G3BP1, GABBR2, GAD2, GADD45G, GARNL3, GAS1, GATAD2B, GATD3, GDAP2, GNAI2, GNG11, GNL2, GNPDA1, GOLGA4, GOLM1, GON4L, GPCPD1, GPER1, GPR162, GPR75, GPRIN1, GRB14, GRINA, GRPEL2, GSE1, GSTM1, GTF2H1, GTF3C4, GUCD1, GUCY1A2, GUK1, GYG1, H2AZ2, H2BC5, HARS1, HDAC5, HDGF, HECTD3, HERC4, HINFP, HNRNPAB, HNRNPD, HOMER1, HRAS, HRH1, HSPA4, HSPA6, HSPB1, HTR1B, ID4, IER5, IFI16, IMMT, ING1, INKA2, INO80D, INPPL1, INSIG2, INSR, IREB2, IRGQ, ISCA1, IWS1, JAG1, JAKMIP2, JMY, JTB, JUNB, KANK1, KANSL3, KAT6B, KAT7, KCNC3, KCND2, KCNK12, KCTD15, KDM3A, KDM6A, KHDC4, KIAA0319, KIAA1217, KIF21A, KIFBP, KLC1, KLF16, KLF9, KLHL1, KLHL18, KLHL26, KLHL3, KLHL9, KMT2A, KMT2D, LACTB2, LAMB3, LCOR, LGI2, LHFPL6, LMTK2, LRATD2, LRP4, LRRC3B, LRRC41, LSM8, LTAP1, LURAP1, LUZP2, LYRM1, MAL2, MAP3K2, MAPK14, MARCHF9, MARK1, MCM3AP, MDFIC, MED1, MED12L, METTL25, MFN2, MIDEAS, MINK1, MKRN1, MLH3, MMP24, MOCS2, MRPL47, MRPS9, MSH6, MSL2, MTCL1, MTSS1, MXD4, MYO18A, MYO1B, MYPOP, NAA35, NACC2, NAP1L3, NCAN, NCBP1, NDUFB9, NETO1, NEURL1, NF1, NIPSNAP3B, NKX2-2, NOAZFP, NOL9, NONO, NOSIP, NOTCH1, NOTCH4, NR1D2, NR1H2, NRDE2, NRGN, NRIP1, NSL1, NSMF, NTRK2, NUDT19, NUMBL, NUP58, NUP98, NWD2, OCIAD1, OGDH, OGFRL1, OGT, OPRL1, OS9, OSBPL1A, PABPC4, PAK2, PARD6G, PARM1, PARN, PARP14, PARP15, PARP8, PAWR, PCDH19, PCF11, PCGF5, PDCD10, PDCD6IP, PDZD8, PEX12, PGRMC2, PHF1, PHF13, PHF3, PHIP, PHKG1, PI4KB, PIAS3, PIP5K1A, PITPNM1, PKP4, PLAA, PLIN4, PLOD2, PMP2, PNISR, PNKD, POGK, POLR2A, POLR3G, POP7, PPARG, PPFIA2, PPFIA4, PPM1K, PPP1R15B, PPP2CA, PPP3CC, PPP4R4, PPTC7, PRAF2, PRDM8, PRICKLE2, PRKAB2, PRKCSH, PRMT1, PRNP, PROX1, PRPF18, PRPF6, PRRC2C, PRXL2A, PSAP, PSMB7, PSMD11, PSME3IP1, PTK2, PTK7, PURB, PURG, PXK, RAB22A, RAB3C, RAB5C, RAD54L2, RAF1, RALY, RAP1A, RAP1GDS1, RAPGEF2, RARA, RASA3, RBMX2, RBPJ, RC3H1, RCL1, RCN2, REEP5, REL, RGS2, RHBDD1, RHOBTB3, RIC8B, RIMS3, RLIG1, RMP64, RNF170, RNF20, RNF41, RNF44, RO60, ROM1, RPL11, RPL37, RPLP0, RPRD2, RPS16, RPS6KA3, RRAGA, RTL8C, RTN2, RTN4IP1, RWDD1, S1PR1, SAE1, SALL3, SAMTOR, SAR1B, SCAP, SCAPER, SCARA3, SCARB2, SCG5, SCOC, SCPEP1, SDCBP, SEC24C, SEM1, SENP5, SENP7, SERBP1, SERINC1, SERINC3, SERPINB8, SET, SF3B4, SFMBT1, SFT2D2, SH3PXD2B, SH3RF3, SIGMAR1, SIK2, SLC16A9, SLC17A7, SLC19A2, SLC25A25, SLC25A29, SLC25A36, SLC38A10, SLC38A2, SLC3A2, SLC5A3, SLC67A2, SLC6A20, SLC7A6OS, SLITRK3, SLTM, SMAD2, SMAD5, SMAD9, SMC4, SNX33, SORBS2, SORT1, SPART, SRPRB, SRRM1, SRSF2, SSBP3, ST6GALNAC6, ST8SIA1, ST8SIA5, STAMBPL1, STEAP2, STRBP, SUPT7L, SURF4, SVOP, SYNPR, TAF1, TAF8, TAGLN2, TANC2, TARDBP, TCEAL5, TCIM, TEAD1, TEX261, TEX9, THEM4, THY1, TIAM1, TICAM1, TIMMDC1, TIPARP, TLE4, TLR7, TMBIM6, TMCC1, TMED7, TMEM183A, TMEM219, TMEM43, TMEM65, TMF1, TMT1A, TMTC1, TNKS, TNRC18, TNS3, TP53BP2, TPP1, TRAF6, TRAP1, TRAPPC10, TRIM44, TRIM59, TRPM2, TSHZ3, TSPYL2, TSPYL4, TTBK1, TTC13, TTC33, TTC7B, TTPAL, TTYH3, TUBA1B, TUBB, TUBGCP3, TUFM, TWSG1, TXNDC15, UBAP1, UBAP2, UBB, UBE2G1, UBXN4, UQCRB, USF1, USF3, USP1, USP16, USP38, USP46, USP9X, UTP14A, UTP20, UTP3, UTP4, VEZF1, VPS13A, VPS33B, VPS39, VPS54, VSIG4, VSIR, VWC2L, WASHC3, WDFY3, WDR43, WDTC1, WIPF3, WIPI2, WNK2, WNK3, YAP1, YJU2B, YLPM1, YPEL2, ZBTB17, ZBTB40, ZCCHC14, ZCCHC2, ZDBF2, ZDHHC22, ZDHHC23, ZEB2, ZFAND5, ZFP14, ZFP3, ZFP69B, ZFYVE9, ZIC1, ZKSCAN8, ZMAT3, ZMYM4, ZNF121, ZNF138, ZNF146, ZNF175, ZNF18, ZNF180, ZNF211, ZNF219, ZNF234, ZNF235, ZNF24, ZNF254, ZNF26, ZNF260, ZNF273, ZNF280D, ZNF283, ZNF287, ZNF304, ZNF331, ZNF382, ZNF383, ZNF384, ZNF420, ZNF431, ZNF432, ZNF460, ZNF471, ZNF480, ZNF483, ZNF493, ZNF507, ZNF529, ZNF546, ZNF547, ZNF555, ZNF559, ZNF585A, ZNF592, ZNF596, ZNF614, ZNF616, ZNF620, ZNF639, ZNF662, ZNF667, ZNF692, ZNF724, ZNF740, ZNF768, ZNF776, ZNF787, ZNF791, ZNF792, ZNF84, ZNF841, ZNF844, ZNF850, ZPR1

Column: aau4139_Table_S1.xlsx-Sheet1-Unnamed_30
Caption: Table S1
Genes (669): ABCA3, ABHD13, ABHD17A, ABHD3, ABLIM2, ACBD5, ACSS1, ACVR2A, ADCY1, ADGRL3, ADRM1, AEBP2, AGAP3, AGO3, AHCTF1, AHCYL1, AHCYL2, AHNAK, AIDA, AIMP1, AK5, AKAP9, AKT3, ALDH1A1, AMFR, AMPD2, ANKRD9, ANO5, ANO6, APOL6, ARHGAP32, ARHGEF9, ARL5B, ARL6IP1, ARMC8, ARMH3, ARRDC3, ASAP1, ASH1L, ASXL1, ASXL2, ATN1, ATP5F1A, ATP6V0A2, ATXN7L3B, B3GNT5, B4GALT2, BAG5, BCAR3, BCOR, BECN1, BIRC2, BIRC6, BIVM, BMPR1B, BRD8, BRSK1, BTBD6, C1orf198, C2CD2L, C6orf120, CACNG8, CALHM5, CAPRIN2, CARNS1, CASK, CASP8AP2, CAST, CBR4, CCDC6, CCDC82, CCND1, CCSAP, CDC40, CDC73, CDH6, CDH8, CEBPB, CELF5, CEP170, CETN2, CFAP68, CFL2, CHD6, CHD7, CHMP1A, CHORDC1, CHRM4, CHRNB1, CHRNB2, CHST11, CIART, CLIC4, CLMP, CLTC, CMTR2, CNKSR2, CNOT2, COBL, COG3, COIL, COMMD9, COP1, COPB1, COPG1, CORO1C, COX7A2, COX8A, CPNE2, CPSF6, CREB5, CREBRF, CSGALNACT2, CSRNP2, CTBP1, CTNND1, CTSL, CUX1, CWC15, CYP4X1, CYYR1, DAP3, DBT, DDX19B, DEK, DENND1A, DENR, DESI2, DHX30, DHX57, DIPK2A, DIXDC1, DLG4, DMTN, DNAJC21, DOK4, DPYD, DUSP7, DYNLRB1, EDIL3, EEIG2, EGLN1, EGR3, EHHADH, EIF2S2, EIF4ENIF1, ELOVL6, EMC1, ENDOV, ENO1, ENPP6, EPC1, EPM2AIP1, EPS15L1, ERAP1, ERBB4, ETNK1, ETNPPL, ETS1, EXTL1, EYA3, FAF1, FAM162A, FAM167A, FAM20B, FAM32A, FAT3, FBN1, FBXO28, FBXO33, FBXO44, FBXW2, FBXW5, FBXW7, FEM1C, FER, FGD2, FGD4, FHDC1, FLOT2, FLRT3, FMN1, FMN2, FNIP1, FOXP1, FOXP2, FXR1, FXR2, GABPA, GAD2, GADD45G, GALNT11, GAREM2, GASK1A, GATAD2B, GCA, GET3, GJB2, GK5, GLIPR2, GLT1D1, GMPS, GNE, GNL1, GOLGA4, GOLGA7B, GOLM1, GPAA1, GPM6A, GPR21, GPR37, GPR37L1, GPRIN1, GRHPR, GRIA1, GSTA4, GULP1, GVQW3, H4C16, HAPLN2, HCN1, HDGFL2, HECTD2, HILPDA, HIP1R, HIPK3, HMBS, HMGB2, HNRNPAB, HNRNPDL, HNRNPH1, HNRNPR, HPCAL4, HPS5, HS2ST1, HS6ST1, HSPA14, HSPA1B, IARS1, ICAM5, IER2, IFT57, IGFBP2, IGFBP5, ILKAP, IMP4, INSIG1, INTS1, INTS6L, IP6K1, IQSEC1, ISCA1, ISCU, ITGA1, ITGB1BP1, JMY, JRKL, JUN, KATNB1, KCMF1, KCNAB1, KCNJ9, KCNK1, KCNK13, KCNT1, KCNT2, KCTD2, KDM3B, KDM5B, KDSR, KIFC2, KLF11, KLHL11, KLHL36, KLHL5, KLHL7, KLHL8, KMT2A, KMT2D, LAMP5, LANCL2, LBR, LCMT1, LDB1, LDB2, LEMD3, LIMD1, LIMK1, LIMS1, LIN7C, LONRF2, LRATD1, LRBA, LRP1B, LRP8, LRRC47, LSM3, LYST, MAGEH1, MAP3K7, MAP7D1, MAPKAP1, MAPKAPK3, MARCHF9, MARS2, MBTPS1, MCM3AP, MCRIP1, MDFIC, MED4, MEX3B, MIDEAS, MIOS, MORC4, MORF4L2, MRPL37, MRPS30, MSH6, MSI1, MXI1, MYL6B, MYRF, NAP1L1, NAP1L2, NCALD, NCOA2, NCOA3, NCOR2, NDFIP1, NDST2, NDST3, NDUFB10, NDUFV1, NEMF, NF2, NFIC, NGDN, NHLRC3, NKTR, NKX6-2, NLGN1, NLN, NOL4L, NOP53, NPAT, NPC1, NPL, NR1H2, NREP, NSD1, NSD3, NTRK3, NUDT9, NUP205, NUP214, OCRL, OMG, OPA3, OSBP, OTUD1, PABPC4, PACSIN3, PANK3, PARK7, PBRM1, PCCB, PCDH15, PCGF5, PCNX4, PDCD11, PDS5A, PDXK, PEA15, PELI2, PELP1, PER1, PGAP4, PGAP6, PGD, PHF1, PHLDA1, PHLDB2, PI15, PIAS3, PIP5K1A, PIP5K1C, PLCXD3, PLEKHA2, PLIN5, PLPP2, PM20D2, PNISR, PNMA3, PNRC1, PODXL2, POGK, POLR2C, POU3F2, PPARGC1A, PPFIA2, PPHLN1, PPM1B, PPME1, PPP1R15B, PPP1R21, PPP2R5E, PRDM2, PRDM4, PRDX1, PREPL, PRKAB2, PRKCA, PRKCSH, PRMT9, PROSER1, PRR12, PRR18, PRR36, PSAT1, PSMA1, PSME3IP1, PTK2, PTMS, PTPRE, PURA, PURG, RAB11FIP1, RAB33A, RAB3GAP1, RAB3GAP2, RAB5B, RABGAP1L, RACGAP1, RACK1, RAD23A, RAN, RANBP6, RASA3, RBAK, RBM17, RBM47, RBMX, RBSN, RCAN1, RCBTB2, RETREG1, REXO4, RFX7, RGS2, RGS4, RGS7, RIDA, RMP64, RNASE1, RND1, RNF169, RNF187, RNF217, RNF34, RNFT2, RNPS1, RPA1, RPAIN, RPL35A, RPL7A, RPN1, RPRD2, RPS19BP1, SARAF, SART1, SBNO1, SCAF11, SCAND3, SCN1A, SCRN1, SEMA6B, SEMA6D, SEPTIN5, SEPTIN8, SERPINB6, SERTAD2, SET, SETD2, SETD7, SEZ6L2, SH3TC2, SHC3, SHISA7, SHPRH, SHROOM2, SIL1, SIN3A, SLC12A4, SLC22A17, SLC25A29, SLC26A11, SLC30A4, SLC38A11, SLC39A1, SLC39A3, SLC4A10, SLC67A2, SLC8A1, SMARCA1, SMARCAD1, SMUG1, SMURF1, SOCS6, SON, SORCS3, SOX5, SOX6, SP1, SPRING1, SPRY4, SPTY2D1, SSB, STAM, STAT4, STK35, STXBP3, STYX, SUCLA2, SUCLG1, SUGT1, SULF1, SUV39H2, SYNC, SYNE1, SYNGR3, SYTL5, TACC1, TAF7, TAGLN3, TANC2, TAOK2, THAP1, THAP11, THAP2, THBS1, THEMIS, THRA, TIMM44, TLK1, TMC6, TMCO1, TMEM109, TMEM196, TMEM41A, TMEM47, TMEM59, TMEM70, TMEM9, TMIE, TOR1AIP1, TPRN, TPST1, TRAK2, TRMT10C, TRPM4, TSC22D1, TSC22D3, TSHZ1, TSHZ3, TSLIG3B, TSPAN14, TSPYL5, TSR2, TTC39B, TTC8, TUBB4B, TUBGCP3, TUBGCP6, TWSG1, TYSND1, U2SURP, UBA1, UBA2, UBAC1, UBAP1, UBAP1L, UBAP2L, UGGT2, UPF2, USF3, USP18, USP49, USPL1, UST, UTP4, VEZF1, VKORC1L1, VPS36, VSIG4, VTI1A, WDR26, WDR33, WDR45B, WTIP, WWP1, XPC, YTHDF1, YTHDF2, ZBTB22, ZBTB38, ZCCHC10, ZCCHC14, ZCRB1, ZFC3H1, ZFP3, ZFP30, ZFP36L1, ZHX2, ZIK1, ZKSCAN2, ZMAT4, ZMYM3, ZNF10, ZNF136, ZNF138, ZNF18, ZNF234, ZNF24, ZNF254, ZNF28, ZNF280D, ZNF3, ZNF326, ZNF331, ZNF35, ZNF350, ZNF354A, ZNF362, ZNF383, ZNF426, ZNF440, ZNF443, ZNF451, ZNF462, ZNF483, ZNF484, ZNF486, ZNF502, ZNF527, ZNF543, ZNF562, ZNF573, ZNF576, ZNF585A, ZNF594, ZNF614, ZNF619, ZNF641, ZNF667, ZNF675, ZNF678, ZNF699, ZNF708, ZNF71, ZNF717, ZNF721, ZNF75A, ZNF780B, ZNF808, ZNF827, ZNF836, ZNF841, ZNF845, ZNF92

Column: aau4139_Table_S1.xlsx-Sheet1-Unnamed_32
Caption: Table S1
Genes (624): ABCD2, ABCD3, ABCG2, ABHD8, ABL2, ACTR3B, ACVR1B, ADAM10, ADCK2, ADCY5, ADRM1, AKT1, ALYREF, AMMECR1L, AMOT, ANAPC1, ANKH, ANKRD17, ANKRD37, ANKRD9, ANTXR1, AP2A2, AP4M1, APLF, APOL2, ARFGAP2, ARHGAP26, ARID5B, ARK2N, ARL15, ARL6IP1, ARMCX2, ARPP19, ARPP21, ASH1L, ASXL3, ATF7, ATG7, ATIC, ATL1, ATP1B2, ATP6V1B2, AUTS2, B3GALT1, BAIAP2, BAP1, BCL7B, BCOR, BDP1, BLCAP, BLOC1S5, BLZF1, BPTF, BTRC, BUB3, C11orf96, C1QL2, C21orf91, C8orf34, CA4, CA7, CAMKK2, CAMSAP2, CAPN7, CAPRIN1, CAPZA1, CASKIN2, CBX3, CCAR2, CCDC186, CCDC25, CCNG2, CCNL2, CCNYL1, CCT4, CEBPZ, CELF3, CENPB, CFAP97, CHD6, CHMP7, CHRM3, CIART, CISD1, CLBA1, CLEC3B, CLIP3, CLP1, CLVS1, CNOT1, COMMD7, COMTD1, COQ10B, CORO1B, CPNE8, CPT2, CRTC3, CSE1L, CSPP1, CTNNB1, CUL5, CWF19L2, CYCS, DAD1, DCAF7, DCUN1D2, DDX54, DEAF1, DENND4A, DESI2, DFFA, DGKQ, DHRS13, DHX57, DIO2, DIXDC1, DLG2, DNAJB14, DNAJC27, DNMT1, DOCK5, DONSON, DPH1, DRAP1, DTNB, DUSP26, DUSP4, DYDC2, DYM, EBNA1BP2, EDNRB, EID2B, EIF1, EIF1B, EIF2S3, EIF4A2, ELK1, EMC10, EMC8, EMSY, EP400, EPC2, EPHX2, EPM2AIP1, ERC2, ESD, EXOSC10, EXOSC8, FAF2, FAM133B, FAM193A, FAM228B, FAM53C, FASTK, FAXDC2, FBH1, FBXO11, FBXO8, FGF2, FIS1, FNDC9, FRAT1, FRRS1L, FZR1, G3BP1, GABRB2, GATD1, GDAP2, GDF11, GIMAP8, GJC1, GLRA3, GLS2, GNG3, GNPTAB, GOLIM4, GPM6A, GPR180, GPR61, GRB2, GRIN2A, GRM1, GRSF1, GSE1, GTF3A, H2AC21, HAX1, HCFC2, HDAC1, HDGF, HECTD4, HELZ, HENMT1, HEPACAM, HERC3, HIVEP3, HMGB1, HMGN2, HNRNPF, HP1BP3, HPCAL4, HR, HS6ST1, HSBP1, HSD11B1L, HSPA4, IER5, IFT172, IGSF11, IGSF21, IKZF1, IL17RD, IL1RAPL1, ILF3, INO80, IP6K1, IPMK, IPO8, IQSEC1, IQSEC3, ITM2B, JMJD1C, JTB, JUND, KANSL3, KBTBD7, KCNB1, KCNB2, KCNJ6, KCNS2, KDELR2, KDM3A, KDSR, KIAA0232, KIAA1143, KIF21A, KIF26B, KLF15, KLHL26, KLHL3, KMT2D, LAMP5, LANCL2, LARP1, LEO1, LGI1, LGI2, LIG4, LMNB2, LRIF1, LRIG1, LRIG3, LRP3, LRRTM2, MAF, MAGED1, MAN1A2, MAP2K2, MAP3K10, MAP7, MAPK3, MARCHF6, MARCKSL1, MAU2, MBNL2, MBTPS1, MCPH1, MDK, MED27, MFN2, MICOS13, MIER3, MKX, MLLT1, MMS19, MOB1B, MOB4, MPI, MRPL34, MRPS12, MRPS6, MSI1, MTCH1, MTSS1, MTSS2, MVB12B, MYO5B, NAA35, NAA50, NABP2, NAPB, NCBP1, NCOA2, NCOR1, NCOR2, NDUFA5, NDUFAF4, NDUFB6, NDUFB8, NDUFS2, NEDD9, NEUROD1, NFKBIE, NGB, NHSL1, NIFK, NIPBL, NKAPD1, NLGN1, NLN, NOL11, NOSIP, NPEPPS, NPTN, NREP, NSMCE3, NUP153, NUP58, OLFM1, OLIG1, OPCML, ORMDL1, OS9, PA2G4, PACSIN1, PAPSS1, PAQR9, PCDH18, PDCL, PDE10A, PDE1B, PDIA2, PER2, PFKFB2, PHACTR1, PHF10, PHF8, PIK3R1, PJA1, PLCG1, PLIN2, POLE3, POP4, POU2F1, POU3F1, PPDPF, PPFIA4, PPIG, PPM1B, PPM1L, PRDM4, PRDX4, PRKAA2, PRKAB2, PRKG2, PRP4K, PRPF3, PRR14L, PRSS35, PSIP1, PSMB4, PSMB6, PSMD1, PSMG3, PTP4A1, PTPN5, PURG, PXK, RAC1, RALGAPA2, RAPGEFL1, RAPH1, RASD1, RBM12, RBM17, REPS1, REPS2, RESF1, RFK, RFX7, RIC3, RILPL1, RIMKLB, RLIM, RMND1, RMND5A, RND1, RNF138, RNF150, RNF169, RNF185, RNF6, RPA1, RPL11, RPL7, RPL8, RPRD2, RPS11, RREB1, RSBN1L, RSL1D1, RSL24D1, RSPRY1, RUBCN, SAMD1, SAMD12, SAP130, SAP30, SAR1B, SCAF11, SCAI, SCAND1, SCG5, SEC11A, SEMA3E, SEMA6B, SERPINI1, SERTAD2, SESTD1, SETD2, SETD7, SETDB1, SEZ6L2, SFPQ, SH3GLB2, SH3PXD2B, SHROOM2, SIK2, SIPA1L2, SIRAL1, SLAIN1, SLC12A6, SLC13A4, SLC16A14, SLC16A9, SLC24A2, SLC24A3, SLC35F3, SLC39A7, SLC41A2, SLC8A1, SLC9A6, SLITRK3, SMARCA5, SMG7, SMIM15, SMNDC1, SNIP1, SNRNP200, SOBP, SOX6, SOX9, SP1, SPICE1, SPIRE1, SPTY2D1, SRRM1, SRRM2, SRSF4, SSB, SSBP3, SSR2, ST3GAL5, ST8SIA3, STAG1, STK11, STMN1, STT3B, STUM, STYX, SUB1, SUGT1, SUPT7L, SUSD4, SYNCRIP, SYNGR3, SYNPO, SYT16, SYT4, SYT5, TAFA5, TAOK1, TBC1D24, TCF12, TCF25, TCF4, TECR, TENM2, TET2, THAP11, THAP12, THAP2, TIAL1, TIMM10B, TIPRL, TMCC2, TMCO1, TMED10, TMEM130, TMEM164, TMEM178A, TMEM184C, TMEM237, TMEM245, TMEM94, TOB2, TOR1AIP1, TOX4, TP53I3, TP53RK, TRA2B, TRAF6, TRAP1, TRAPPC10, TRAPPC5, TRIB1, TRIM26, TRIM27, TRIM69, TRMT5, TRUB1, TSC22D3, TSHZ1, TSHZ3, TSPYL1, TSPYL4, TSR1, TTC33, TUBB4B, TUFT1, TULP4, TWF1, U2SURP, UBE2M, UBN2, UBXN7, UNC50, UNC5C, UPF2, UPP1, USO1, USP15, USP38, USP43, UST, UTP14A, UTP20, UVRAG, VCPIP1, VDAC2, VKORC1, VPS37D, VSTM2L, VWA5B2, WARS1, WDHD1, WHAMM, WIPF2, XPO6, XRCC5, YEATS2, YIF1A, ZBTB20, ZBTB22, ZBTB24, ZC3H12C, ZC3H13, ZC3H6, ZCCHC7, ZDBF2, ZEB2, ZER1, ZFP36L1, ZFYVE28, ZMIZ1, ZMYM2, ZNF12, ZNF146, ZNF225, ZNF23, ZNF234, ZNF256, ZNF280D, ZNF281, ZNF283, ZNF317, ZNF329, ZNF333, ZNF33A, ZNF382, ZNF383, ZNF385A, ZNF41, ZNF415, ZNF420, ZNF431, ZNF432, ZNF440, ZNF460, ZNF461, ZNF484, ZNF502, ZNF507, ZNF544, ZNF546, ZNF555, ZNF571, ZNF573, ZNF620, ZNF624, ZNF644, ZNF699, ZNF706, ZNF721, ZNF724, ZNF74, ZNF791, ZNF793, ZNF804B, ZNF829, ZNF835, ZPR1, ZSCAN20, ZYX

Column: aau4139_Table_S1.xlsx-Sheet1-Unnamed_34
Caption: Table S1
Genes (591): A2M, AARS2, ABCA5, ABCF1, ABCG2, ABHD17A, ABL2, ABRACL, ACSL3, ACTR2, ADAM9, AFF1, AFG1L, AK5, AKAP9, AKIRIN2, ALDH1L1, ALDOC, ANK3, ANKRD11, ANKRD13C, ANKS6, AP3M1, ARCN1, ARHGAP24, ARHGAP35, ARHGDIG, ARHGEF12, ARHGEF3, ARL10, ARL4C, ARL6IP6, ARMC8, ASXL2, ASXL3, ATAD2, ATG3, ATL1, ATP6V0D1, ATP6V1C1, ATXN10, ATXN2L, AUTS2, B3GAT1, B4GALNT3, B4GALT6, BAG5, BANP, BIVM, BLOC1S2, BOK, BPTF, BRAF, BRPF1, C12orf76, C14orf119, C1QBP, C1orf115, C1orf198, C2CD3, C2CD5, C5AR1, C5orf24, CALCOCO2, CALM3, CALY, CAMK2G, CAMK2N1, CAMSAP1, CARMIL2, CARNMT1, CASK, CBS, CCNL1, CCT5, CD302, CDH8, CDYL2, CEBPD, CEP350, CEP57L1, CFI, CGGBP1, CHD6, CHLSN, CIART, CITED1, CLBA1, CLDN12, CLTC, CNOT1, COPB1, COPS3, COX6C, CPLX2, CPSF6, CREB3L2, CRH, CSRNP3, CTDSPL2, CTIF, CTSF, CTSL, CTTNBP2NL, CWC15, CXXC4, CYCS, DCTN4, DCUN1D2, DCUN1D5, DDX19A, DDX19B, DEK, DHX57, DIXDC1, DLL1, DNAJC27, DNPH1, DOCK10, DOCK4, DOK4, DONSON, DRAP1, DSTN, DTNB, DYRK1A, EEF2, EFCAB14, EGR4, EIF2A, EIF5A2, ELAVL3, ELK1, EMC7, ENSA, ENTPD3, EPC1, EPHX1, ERMN, ESCO1, ESRRG, FADS2, FAM117B, FAM169A, FAM204A, FBXL12, FBXL7, FBXO38, FGF2, FIGN, FIP1L1, FLII, FMNL3, FN3K, FNIP1, FOXG1, FOXO3, FOXO4, FUCA1, FUT9, GABPA, GABRA5, GABRB2, GADD45G, GATAD2B, GCC1, GGA3, GIMAP4, GIPC1, GJA1, GJB2, GK5, GLIPR2, GNG10, GNG11, GNL3, GOLGA2, GOLGA4, GOLGB1, GOLPH3L, GPR75, GPRC5C, GPSM1, GRIA1, GRIN1, GRINA, GRK2, GRK3, GRM1, GTF2A1, GTF3C4, H2AZ2, HCFC1, HDAC2, HECTD2, HERC2, HERC4, HEXIM1, HINT1, HIP1R, HMBOX1, HMGN1, HNRNPA2B1, HNRNPK, HR, HSBP1, HSPE1, ICA1L, IER5, IMP3, ING1, INO80D, INTS7, IPMK, IRAK1, IRF2BP2, IRS2, ISCU, ISG15, ISLR2, ISYNA1, ITGB1, JAZF1, JCAD, JMY, JPH3, JTB, KANSL2, KANSL3, KAT7, KBTBD8, KCMF1, KCNIP3, KCNJ2, KCNQ3, KCNS2, KCNV2, KDM3B, KDM6A, KDM6B, KHDRBS1, KIAA0232, KIAA1217, KIAA1671, KIF13A, KIRREL1, KLF13, KLHL25, KREMEN1, KRTCAP2, LAMP5, LARP1, LATS2, LCMT1, LENG8, LIFR, LIN7C, LIN9, LLGL1, LONRF3, LPGAT1, LRRC4, LRSAM1, LSAMP, LYNX1, LZTS2, MAD2L2, MAGEF1, MAL2, MAN2A2, MAOA, MAP1S, MAP3K10, MAP7D2, MAP9, MAPK1IP1L, MAPK4, MAPKAPK3, MARCHF7, MARCHF8, MAT2A, MBD2, MBNL2, MCCC2, MCM3AP, MDM4, ME3, MEF2D, MEGF10, MFHAS1, MFN1, MGA, MGAT5B, MICAL3, MICU3, MIGA2, MITF, MKLN1, MMADHC, MOSMO, MPRIP, MRPL19, MRPL54, MRPS16, MRPS7, MRRF, MSI2, MTA2, MTUS2, MYBL1, NAA15, NAPEPLD, NAV1, NCKAP5, NCOR2, NCR3LG1, NDRG2, NDUFA8, NDUFAF3, NECTIN2, NELL2, NETO1, NETO2, NFATC1, NFE2L2, NGDN, NHLRC3, NHSL3, NOLC1, NONO, NOVA1, NR2F2, NREP, NTRK2, NUP205, NUP214, NYAP1, ODC1, OSBPL11, P4HB, PACS2, PAN2, PAPSS1, PARD3B, PDE4D, PDZD7, PDZD8, PELI2, PER1, PHF8, PIK3R4, PLEKHG5, PLEKHM2, PNCK, PNRC1, POGK, POLR1E, POSTN, POU3F3, PPDPF, PPIG, PPM1L, PPP1R1A, PPP1R1B, PPP1R8, PRDM2, PRKAA2, PRKCD, PRMT9, PRPF39, PRPF8, PRR14L, PRRT2, PRSS35, PSMA5, PSMB7, PSMD2, PSPC1, PTCHD1, PTPRT, PTTG1IP, RAB8B, RABGAP1L, RACGAP1, RAI2, RALB, RANBP2, RAPGEF2, RBM26, RBPJ, REPS2, RGMB, RGS12, RGS2, RIMS3, RLF, RNASE1, RND1, RNF182, RNPS1, RPF2, RPS27A, RPS9, RRBP1, RRP1, RSPRY1, RTN1, S100A4, S100B, SAMTOR, SAPCD2, SAR1A, SART1, SCAND3, SCARA5, SCLT1, SCN3A, SCN3B, SCOC, SEC31A, SEMA4F, SENP7, SERPINE2, SET, SETBP1, SETD2, SH3RF2, SHLD2, SIGMAR1, SIK1, SIK3, SIN3B, SKIDA1, SLC16A14, SLC24A4, SLC25A44, SLC38A2, SLC4A10, SLC6A6, SLC71A1, SLITRK4, SMIM14, SMUG1, SNIP1, SNX27, SNX33, SOCS4, SORL1, SOX1, SOX2, SP2, SPOPL, SPRED2, SPTSSA, SRP72, SRSF7, SSB, SSBP3, ST3GAL5, STAMBPL1, STAT2, STAT4, STIP1, STK17A, STX3, SUN1, TACC1, TAFA2, TAMALIN, TBC1D32, TBL1XR1, TCF12, TCF4, TET3, TFDP2, TGFB3, THAP12, THAP2, TIMM10B, TINCR, TLCD4, TLE3, TLE4, TMEM178B, TMEM63B, TMEM63C, TMEM65, TMSB4X, TMTC3, TNFRSF21, TOM1L1, TOX, TPM3, TRA2A, TRIB1, TRIM45, TRIM8, TRIP12, TSPAN33, TTLL7, TTYH1, TUB, TXNDC12, UBAP2, UBAP2L, UBE2D3, UBXN7, UFM1, UNC119B, URI1, USF3, USP22, USP32, USP7, VAT1L, VPS13B, VPS36, VPS37C, WDR17, WDR19, WDR33, WDR44, WDR74, WDR77, WNT10B, WSB1, XKR9, XPO6, XPO7, YEATS2, YIPF3, YIPF5, YWHAB, ZBED8, ZBTB21, ZBTB38, ZBTB44, ZBTB46, ZBTB47, ZBTB7B, ZC3H13, ZC3H6, ZCCHC14, ZCCHC24, ZCRB1, ZDHHC22, ZFP14, ZHX3, ZKSCAN2, ZKSCAN5, ZMAT2, ZMYM6, ZNF132, ZNF136, ZNF140, ZNF19, ZNF250, ZNF260, ZNF273, ZNF304, ZNF329, ZNF35, ZNF420, ZNF426, ZNF439, ZNF441, ZNF45, ZNF461, ZNF471, ZNF507, ZNF527, ZNF530, ZNF543, ZNF546, ZNF557, ZNF565, ZNF566, ZNF571, ZNF573, ZNF583, ZNF584, ZNF614, ZNF700, ZNF704, ZNF711, ZNF740, ZNF766, ZNF791, ZNF793, ZNF84, ZRANB3

Column: aau4139_Table_S1.xlsx-Sheet1-Unnamed_36
Caption: Table S1
Genes (569): AAR2, ABCD3, ABHD3, ACBD5, ACSL3, ACSL6, ACTR2, ADAR, ADCYAP1, ADGRB2, ADGRG1, ADRM1, AFF2, AGMAT, AHR, AKIRIN2, AKT3, ALDOA, AMER2, AMFR, ANP32E, ANXA1, ANXA7, APLN, ARHGAP36, ARID1A, ARK2N, ARL15, ARL8B, ASAP2, ASPHD1, ASPHD2, ASXL2, ATG14, ATP13A3, ATP2B2, ATP5MK, ATXN1L, ATXN2L, BAG3, BAHD1, BBS7, BCL11A, BCL6, BCL9L, BDP1, BET1L, BIN1, BIRC6, BLOC1S2, BRSK1, BTBD10, BTD, BTG1, BUB3, C19orf25, C2CD4C, CADM2, CADM3, CALM2, CAMK2D, CCDC43, CCDC69, CCDC71L, CCDC85B, CCN1, CCND2, CCNI, CCNL1, CCSAP, CD47, CDC40, CDC73, CDH18, CDK5, CDR2, CEBPD, CEBPZ, CEMIP2, CENPB, CETN2, CFL2, CGGBP1, CHD2, CHD5, CHRM2, CIRSR, CITED1, CIZ1, CLIP1, CLPP, CLUH, CMTR1, CNIH4, CNOT1, CNOT6L, CNST, CNTN2, CPEB2, CPSF2, CRY2, CSF2RA, CSGALNACT2, CTDSPL2, CTNNB1, CTTNBP2NL, CUEDC1, CYP2J2, CYP4X1, DBI, DCAF16, DCLK3, DCLRE1A, DCTD, DCTN2, DCTN3, DCUN1D2, DDX23, DEAF1, DENND2C, DGKI, DIPK2A, DLG2, DMAC1, DNAJB14, DNAJB2, DNAJC8, DOCK5, DRAP1, DTWD2, DTX3, DYRK2, DZIP3, EFEMP2, EFNA5, EHBP1, EID2, EIF2S2, EIF3M, ELAVL4, ELMO1, ELOVL4, EMC1, ENTPD7, EPC2, EPG5, EPHB3, EPM2AIP1, ESYT3, ETFA, ETNK1, ETNPPL, ETS2, EXOC8, FADS3, FAM117B, FAM220A, FBXO28, FBXO32, FBXO33, FCHO2, FIBP, FLAD1, FLNA, FLRT1, FNDC4, FRMPD4, GABRA2, GALNT17, GALNT9, GATD1, GEN1, GK5, GMFB, GNAQ, GNG11, GOLM2, GPM6A, GPR155, GPRASP2, GPRIN1, GRAMD2B, GRIA1, GRSF1, GSN, H2AC25, H3-3B, HAUS6, HDAC11, HDGFL3, HELZ, HIPK1, HLF, HP1BP3, HS6ST1, HSPA4L, IARS1, ID2, IDE, IER5, IFFO2, IGF2, IGFBP2, IL1RAP, ILF2, IMPDH2, IPMK, IQCK, IST1, JUNB, KAT7, KBTBD8, KCNH5, KCNJ3, KDM1B, KIFBP, KLF12, KLF9, KLHL7, KLHL8, KPNA5, LEO1, LETM1, LPAR6, LRP10, LRP3, LRP4, LRP8, LRRIQ1, LRRK1, LSM8, LUZP1, LY6E, LYST, MAFK, MAGI1, MAP2K1, MAP2K5, MARF1, MBIP, MDM2, MECP2, MICAL3, MICU3, MIF, MKLN1, MLIP, MMADHC, MROH7, MRPL3, MRPS25, MSRB2, MTA2, MTCL2, MTF2, MTFR1L, MTSS2, MTUS2, MTX3, MUTYH, MVB12B, MVD, MYO18A, NAA35, NAB2, NAPEPLD, NCAM1, NCAN, NCOA2, NCOA3, NDUFB8, NDUFS2, NFIC, NFRKB, NHLRC2, NKAIN2, NMNAT2, NOTCH1, NOVA1, NPM2, NR2F1, NRSN2, NSMCE1, NTAN1, NUDCD1, NUDT16, NUDT16L1, NUP153, NWD1, ODC1, OGT, OLIG1, OLIG2, ORC3, OSER1, OSMR, OSTF1, OXSR1, PAK2, PANK2, PCDH8, PCDH9, PCED1A, PCF11, PCNX2, PDE12, PDE3B, PDP1, PDXK, PEDS1, PER1, PEX2, PFDN2, PFKFB3, PHAX, PHIP, PHTF1, PI4KA, PI4KB, PIK3CA, PKN1, PLCL2, PLEKHG5, PLK2, PLXNA4, PMF1, PMP2, PNISR, PNRC1, POLR1C, POLR2K, POU2F1, POU3F3, PPM1L, PPP1R26, PPP2R5E, PRCP, PREX1, PRR12, PRRC2A, PRRG1, PRUNE1, PRXL2B, PSMC2, PTCH1, PTDSS1, PTK2, PTPN14, PTPRF, PYGO2, RAB14, RAB31, RAB33A, RAB3B, RAB3C, RALB, RALGAPB, RALY, RAP1A, RASSF4, RBM12B, RBM26, RBM38, RBMS3, RBMX2, RCAN2, RCBTB2, RESF1, RGS20, RIMKLA, RINT1, RLIM, RMND5A, RNF182, RNF2, RNF227, RNF44, RPL13A, RPL35A, RPRD1A, RPS27A, RRP1B, RSRC1, RTCB, RTL10, SAMTOR, SCRN1, SCYL1, SDHB, SEC24C, SELENOW, SEMA4C, SEMA6B, SERTAD1, SESN3, SETBP1, SGCB, SH3BP5L, SH3RF1, SHFL, SHLD2, SIK3, SIPA1L2, SKP1, SLC16A3, SLC22A25, SLC25A6, SLC29A4, SLC35A5, SLC36A1, SLC6A8, SLC9A8, SMARCA4, SMARCC1, SMARCC2, SMG7, SNRPF, SNX3, SNX7, SON, SORBS3, SOWAHB, SOX12, SOX9, SP1, SP3, SPATA6, SPOCK1, SPOPL, SPRYD3, SRF, SRGAP1, SRSF10, SSTR1, STAMBPL1, STAT5B, STRBP, STXBP6, TAF3, TAF4, TAFA2, TAOK1, TBC1D20, TBC1D24, TBC1D2B, TBR1, TCF12, TCF4, TCTN3, TFAM, TFIP11, TGIF1, THAP1, THAP2, THEMIS, TLE3, TMED2, TMED4, TMEM121B, TMEM160, TMEM178B, TMEM184C, TMEM81, TMEM94, TNKS, TNS3, TPP2, TPPP, TPT1, TRA2A, TRAF6, TRAK2, TRIM27, TRIM36, TRIR, TRPC1, TRUB2, TSPYL2, TSR2, TTC39C, TTC9B, U2SURP, UACA, UBE2H, UBE2M, UBE2N, UBP1, UBR4, UCHL1, UQCRC2, URB2, USF3, USP15, USP51, USP9X, UTP14A, UTP3, VAMP7, VCF1, VPS26B, VPS37A, VPS37B, VPS54, WASHC5, WBP1, WDCP, WDR45B, WDR82, WSB2, WSCD1, YTHDF1, ZBTB34, ZBTB39, ZBTB44, ZBTB5, ZCCHC12, ZCCHC7, ZEB2, ZFP36L2, ZFP62, ZHX3, ZNF107, ZNF134, ZNF146, ZNF148, ZNF197, ZNF215, ZNF221, ZNF227, ZNF250, ZNF256, ZNF280D, ZNF292, ZNF304, ZNF33A, ZNF398, ZNF420, ZNF43, ZNF431, ZNF440, ZNF460, ZNF461, ZNF462, ZNF480, ZNF507, ZNF555, ZNF561, ZNF570, ZNF573, ZNF583, ZNF585A, ZNF592, ZNF641, ZNF69, ZNF704, ZNF708, ZNF74, ZNF749, ZNF766, ZNF780A, ZNF791, ZNF829, ZNF836, ZNF84, ZNF841, ZNF845, ZNFX1, ZNRD2, ZSCAN25

Column: aau4139_Table_S1.xlsx-Sheet1-Unnamed_38
Caption: Table S1
Genes (521): AAR2, AARS2, ABT1, ADCY1, ADGRB1, ADGRB2, AGO4, AGRN, AHDC1, AHNAK, AIDA, AKIRIN2, ALDOA, ALYREF, AMDHD2, AMER2, AMIGO2, AMOT, ANAPC1, ANKH, ANKRD13B, ANKRD29, ANKRD36, ANKRD40, ANKRD52, APPL2, ARC, ARFIP2, ARHGEF28, ARID2, ARL5B, ARPC5L, ASPHD2, ATF3, ATF6B, ATP13A3, B4GAT1, BAP1, BBX, BCAR3, BCL2, BCL6, BDNF, BEND5, BLM, BNC2, BRWD3, BTF3, BTG2, C1orf216, C2CD4C, C2orf68, C3orf38, C3orf70, C8orf34, CADM2, CALB2, CALM2, CAPN7, CATSPERT, CCDC149, CCDC181, CCDC85B, CCDC97, CCM2, CCS, CD160, CDC123, CDC42SE2, CDC73, CDK5, CDK5R1, CEBPB, CEBPG, CENPC, CEP350, CFAP251, CFAP97, CHMP2A, CHST6, CIBAR1, CIRSR, CLASP2, CNOT1, CNOT12, CNOT7, CNP, COPA, CORO6, COX4I1, COX6C, CPEB1, CPEB2, CPLANE2, CRACDL, CSF1R, CSNK1D, CSRNP3, CTNNBIP1, CUL4B, CWF19L2, DBT, DCAF12, DCAF7, DCTN3, DDIT3, DDX60, DEDD2, DENND6A, DFFA, DGCR8, DGKE, DHX37, DIPK2A, DISP3, DLAT, DLC1, DLG4, DLGAP3, DMD, DNAJC13, DNER, DPF2, DPF3, DPY19L4, DSTYK, DTD1, ECE2, EGFL7, EGR3, EI24, EIF2AK4, EIF3D, EIF3H, EIF3L, EIF4E3, ELAVL4, ELL2, ELP6, EMX1, EP400, EPC2, EPHB3, EPM2AIP1, ERC2, ERG28, ERRFI1, ERVK3-1, ETS1, FAAH, FAF1, FAM133A, FAM162A, FAM53C, FANCB, FASTKD5, FAU, FBLL1, FBXO28, FDX1, FEM1A, FEM1C, FER, FLI1, FMNL3, FN3K, FNDC9, FOXK1, FOXO3, FOXP2, FRMPD4, FTO, GALNT14, GATAD2B, GET1, GIGYF1, GNA14, GPR26, GPRIN1, GRIN2A, GTF3C4, GUCD1, GZF1, H1-10, H1-2, HAPSTR1, HDGFL3, HELZ, HIPK1, HMG20A, HOMER1, HSPA14, HTR1F, HYI, ICE1, IKZF4, IRGQ, JAK1, JMY, JUND, KANSL2, KBTBD8, KCNA2, KCNV1, KCTD3, KIAA1755, KIF21A, KIF21B, KLC1, KLF3, KLF4, KLHL8, KLK7, LCA5, LCOR, LDLRAD4, LEO1, LITAF, LMO7, LMTK2, LONRF2, LRIG2, LRRC8D, MAFK, MAGEH1, MAGI1, MAN2A2, MAP3K7, MAP7, MAP9, MARCHF6, MARCHF9, MARF1, MBD1, MCL1, MCM7, MCRIP1, MCTP1, MCU, MDGA2, MECP2, MED18, MID1IP1, MIER3, MINAR1, MIOS, MMP16, MOB4, MPP7, MPPED1, MRPL35, MRPS17, MRPS26, MTMR6, NAPEPLD, NBDY, NCOR2, NDFIP1, NDRG2, NDUFB6, NEDD1, NEMF, NFIB, NFKBIE, NHSL1, NIM1K, NLGN2, NME1, NPEPPS, NR1H2, NR2F1, NRBP2, NSD3, NUP58, OLIG1, OLR1, OSCP1, OTUD1, PABIR1, PACS1, PANK3, PAQR6, PARD3, PBRM1, PCDH19, PCDH8, PCYOX1, PDCD4, PDP2, PDPK1, PEA15, PEBP1, PEX1, PEX16, PEX5, PFKFB3, PHC3, PHIP, PIK3C2B, PIK3CA, PLCG2, PLCH2, PLEKHG3, PLXNC1, PM20D2, PMP2, PNCK, PNRC1, POFUT4, POLE3, POLR2H, PPA2, PPFIA3, PPP1R21, PPP2R5E, PPP4R2, PRKAB2, PSENEN, PSMD4, PTCD3, PTH2R, PTMS, PTPN11, PTTG1IP, PURB, PXK, RAB12, RAB33B, RAF1, RALGAPA1, RALGPS1, RAMP1, RAP2B, RBBP6, RBM12, RBPJ, REV1, RFX7, RILPL1, RNF111, RNF139, RNF167, RNF169, RNF5, ROCK2, RORB, RPS6KA4, RREB1, RSBN1L, RSL24D1, RTN3, SAMD8, SAP130, SCAF4, SCAND3, SCN1A, SCN2A, SCPEP1, SDC2, SECISBP2, SEMA3E, SEMA6B, SEPTIN11, SESN3, SETBP1, SETD2, SH3PXD2B, SHANK3, SHISA6, SKIC2, SLC22A3, SLC25A22, SLC25A44, SLC35F1, SLC38A2, SLC41A1, SLC66A3, SLC8A1, SLC9A6, SLITRK1, SMAD3, SMC6, SMG5, SMIM17, SMU1, SNRPF, SNX14, SOCS5, SORBS2, SP3, SPIRE1, SPTAN1, SREK1IP1, SRRM1, SSB, ST8SIA3, STK11, SUPT4H1, SYVN1, SZT2, TAF12, TAF1A, TAF7, TAFA1, TASOR, TATDN2, TBC1D12, TBC1D24, TBCEL, TCF7L2, TET2, TGOLN2, TGS1, THAP10, TIAL1, TIAM1, TLE3, TMCC1, TMEM123, TMEM126A, TMEM132D, TMEM161B, TMEM18, TMEM203, TMEM237, TMEM245, TMEM250, TMEM267, TMX4, TOMM20, TOMM70, TOPBP1, TOX, TPBG, TPCN1, TRAF6, TRAPPC6B, TRIM33, TRIM36, TRIM44, TRMT112, TRMT9B, TSC22D4, TTC39C, TUBB, TYW2, UBE2D2, UBE2M, UBE2N, UBE3D, UBXN1, ULK3, URB2, USP43, USP45, VAPB, VAT1, VCPIP1, VIRMA, WDCP, WDR19, WDR35, WDR82, WWC2, ZBED5, ZBTB20, ZBTB35, ZBTB38, ZBTB40, ZCCHC2, ZDBF2, ZDHHC4, ZDHHC5, ZFP36L2, ZKSCAN8, ZMYM4, ZMYM6, ZMYND19, ZNF138, ZNF148, ZNF180, ZNF189, ZNF226, ZNF227, ZNF254, ZNF287, ZNF3, ZNF331, ZNF347, ZNF354B, ZNF365, ZNF385B, ZNF397, ZNF460, ZNF461, ZNF527, ZNF540, ZNF546, ZNF550, ZNF555, ZNF576, ZNF594, ZNF607, ZNF608, ZNF623, ZNF654, ZNF667, ZNF675, ZNF682, ZNF687, ZNF700, ZNF717, ZNF765, ZNF766, ZNF771, ZNF780A, ZNF790, ZNF844, ZNF875, ZNF92, ZSCAN26
